Source: Rummagene, which extracts columns of genes from supplementary tables. Genes are given as human symbols even where the study used another organism, and not in the table's order.

Genes (10): HEY1 IL7 MRPL33 MRPS28 PAG1 PKIA STMN2 TPD52 ZBTB10 ZNF704
Column: molce-38-5-466-supplementary.pdf-434-MRPL33
Caption: SNPs, 951 nsSNPs and 453 nsSNPs were population specific for HAN and YAN, respectively (**Supplementary Tables S1 and S2**)

Genes (9): AARD COLEC10 EIF3H EXT1 FABP5 MAL2 MED30 SAMD12 TNFRSF11B
Column: molce-38-5-466-supplementary.pdf-435-FABP5
Caption: SNPs, 951 nsSNPs and 453 nsSNPs were population specific for HAN and YAN, respectively (**Supplementary Tables S1 and S2**)

Genes (9): EBAG9 EIF3E EMC2 KCNV1 NUDCD1 PKHD1L1 SYBU TMEM74 TRHR
Column: molce-38-5-466-supplementary.pdf-437-Unnamed_0
Caption: SNPs, 951 nsSNPs and 453 nsSNPs were population specific for HAN and YAN, respectively (**Supplementary Tables S1 and S2**)

Genes (6): ABRA ANGPT1 IFT27 OXR1 RSPO2 ZFPM2
Column: molce-38-5-466-supplementary.pdf-438-EIF3E_RSPO2
Caption: SNPs, 951 nsSNPs and 453 nsSNPs were population specific for HAN and YAN, respectively (**Supplementary Tables S1 and S2**)

Genes (6): ALKBH3 API5 HSD17B12 LRRC4C MSANTD3 TTC17
Column: molce-38-5-466-supplementary.pdf-465-Unnamed_0
Caption: SNPs, 951 nsSNPs and 453 nsSNPs were population specific for HAN and YAN, respectively (**Supplementary Tables S1 and S2**)

Genes (5): ESRRG GPATCH2 LYPLAL1 TGFB2 USH2A
Column: molce-38-5-466-supplementary.pdf-475-KCTD3_USH2A
Caption: SNPs, 951 nsSNPs and 453 nsSNPs were population specific for HAN and YAN, respectively (**Supplementary Tables S1 and S2**)

Genes (11): ATP6V1G3 CD34 CD46 CRB1 DENND1B LHX9 NEK7 NR5A2 PLXNA2 PTPRC ZNF281
Column: molce-38-5-466-supplementary.pdf-490-PLXNA2
Caption: SNPs, 951 nsSNPs and 453 nsSNPs were population specific for HAN and YAN, respectively (**Supplementary Tables S1 and S2**)

Genes (11): ARFIP1 FBXW7 FHDC1 FHIP1A GATB LRBA MND1 PRSS48 TIGD4 TMEM131L TRIM2
Column: molce-38-5-466-supplementary.pdf-492-Unnamed_0
Caption: SNPs, 951 nsSNPs and 453 nsSNPs were population specific for HAN and YAN, respectively (**Supplementary Tables S1 and S2**)

Genes (8): GASK1B GLRB GRIA2 RAPGEF2 RXFP1 TMEM144 TNIP3 ULBP3
Column: molce-38-5-466-supplementary.pdf-501-Unnamed_0; molce-38-5-466-supplementary.pdf-1175-Unnamed_0
Caption: SNPs, 951 nsSNPs and 453 nsSNPs were population specific for HAN and YAN, respectively (**Supplementary Tables S1 and S2**)

Genes (5): EMB HCN1 ISL1 PARP8 PELO
Column: molce-38-5-466-supplementary.pdf-556-Unnamed_0
Caption: SNPs, 951 nsSNPs and 453 nsSNPs were population specific for HAN and YAN, respectively (**Supplementary Tables S1 and S2**)

Genes (6): ADAMTS16 ADCY2 ICE1 MED10 NSUN2 TENT4A
Column: molce-38-5-466-supplementary.pdf-566-ADCY2_FASTKD3_MTRR
Caption: SNPs, 951 nsSNPs and 453 nsSNPs were population specific for HAN and YAN, respectively (**Supplementary Tables S1 and S2**)

Genes (7): AKAP13 CHD2 FAM174B KLHL25 SLCO3A1 ST8SIA2 SV2B
Column: molce-38-5-466-supplementary.pdf-571-Unnamed_0
Caption: SNPs, 951 nsSNPs and 453 nsSNPs were population specific for HAN and YAN, respectively (**Supplementary Tables S1 and S2**)

Genes (7): CMC1 GADL1 OSBPL10 RBMS3 STT3B TGFBR2 ZCWPW2
Column: molce-38-5-466-supplementary.pdf-587-Unnamed_0
Caption: SNPs, 951 nsSNPs and 453 nsSNPs were population specific for HAN and YAN, respectively (**Supplementary Tables S1 and S2**)

Genes (6): ARL8B BHLHE40 EDEM1 GRM7 ITPR1 LMCD1
Column: molce-38-5-466-supplementary.pdf-591-CAV3_OXTR_RAD18
Caption: SNPs, 951 nsSNPs and 453 nsSNPs were population specific for HAN and YAN, respectively (**Supplementary Tables S1 and S2**)

Genes (6): CNTN4 CNTN6 CRBN ITPR1 LRRN1 SUMF1
Column: molce-38-5-466-supplementary.pdf-592-ITPR1
Caption: SNPs, 951 nsSNPs and 453 nsSNPs were population specific for HAN and YAN, respectively (**Supplementary Tables S1 and S2**)

Genes (6): CHL1 CNTN3 PDZRN3 PPP4R2 RYBP SHQ1
Column: molce-38-5-466-supplementary.pdf-593-Unnamed_0
Caption: SNPs, 951 nsSNPs and 453 nsSNPs were population specific for HAN and YAN, respectively (**Supplementary Tables S1 and S2**)

Genes (9): BEND6 BMP5 COL21A1 DST HCRTR2 HMGCLL1 PRIM2 SACK1B TINAG
Column: molce-38-5-466-supplementary.pdf-603-Unnamed_0
Caption: SNPs, 951 nsSNPs and 453 nsSNPs were population specific for HAN and YAN, respectively (**Supplementary Tables S1 and S2**)

Genes (12): CD83 DTNBP1 EDN1 HIVEP1 JARID2 MCUR1 MYLIP PHACTR1 RANBP9 RNF182 SIRT5 TBC1D7
Column: molce-38-5-466-supplementary.pdf-615-ATXN1_GMPR_ENSBTAG00000019672; molce-38-5-466-supplementary.pdf-1293-Unnamed_0
Caption: SNPs, 951 nsSNPs and 453 nsSNPs were population specific for HAN and YAN, respectively (**Supplementary Tables S1 and S2**)

Genes (5): CCDC102B CDH19 CDH7 DOK6 DSEL
Column: molce-38-5-466-supplementary.pdf-620-DOK6
Caption: SNPs, 951 nsSNPs and 453 nsSNPs were population specific for HAN and YAN, respectively (**Supplementary Tables S1 and S2**)

Genes (6): AQP4 CDH2 CHST9 KCTD1 SS18 TAF4B
Column: molce-38-5-466-supplementary.pdf-625-Unnamed_0; molce-38-5-466-supplementary.pdf-1303-Unnamed_0
Caption: SNPs, 951 nsSNPs and 453 nsSNPs were population specific for HAN and YAN, respectively (**Supplementary Tables S1 and S2**)

Genes (10): ANK3 BICC1 CCDC6 CDK1 FAM13C HNRNPF PHYHIPL RHOBTB1 SLC16A9 TMEM26
Column: molce-38-5-466-supplementary.pdf-675-CSGALNACT2_RASGEF1A
Caption: SNPs, 951 nsSNPs and 453 nsSNPs were population specific for HAN and YAN, respectively (**Supplementary Tables S1 and S2**)

Genes (8): ARHGAP32 BARX2 ETS1 FLI1 IGSF9B JAM3 OPCML SPATA19
Column: molce-38-5-466-supplementary.pdf-692-Unnamed_0; molce-38-5-466-supplementary.pdf-1371-Unnamed_0
Caption: SNPs, 951 nsSNPs and 453 nsSNPs were population specific for HAN and YAN, respectively (**Supplementary Tables S1 and S2**)

Genes (9): AADAC AADACL2 ARHGEF26 GPR149 MBNL1 P2RY1 RAP2B SUCNR1 YWHAH
Column: molce-38-5-466-supplementary.pdf-728-Unnamed_0
Caption: SNPs, 951 nsSNPs and 453 nsSNPs were population specific for HAN and YAN, respectively (**Supplementary Tables S1 and S2**)

Genes (6): PLOD2 PLSCR1 PLSCR2 PLSCR4 PLSCR5 ZIC4
Column: molce-38-5-466-supplementary.pdf-730-Unnamed_0
Caption: SNPs, 951 nsSNPs and 453 nsSNPs were population specific for HAN and YAN, respectively (**Supplementary Tables S1 and S2**)

Genes (10): CALCRL COL3A1 COL5A2 GULP1 ITGAV PMS1 SLC40A1 WDR75 ZC3H15 ZSWIM2
Column: molce-38-5-466-supplementary.pdf-741-Unnamed_0
Caption: SNPs, 951 nsSNPs and 453 nsSNPs were population specific for HAN and YAN, respectively (**Supplementary Tables S1 and S2**)

Genes (10): CSRNP3 FIGN GRB14 SCN1A SCN2A SCN3A SCN7A SCN9A SLC38A11 TTC21B
Column: molce-38-5-466-supplementary.pdf-747-Unnamed_0
Caption: SNPs, 951 nsSNPs and 453 nsSNPs were population specific for HAN and YAN, respectively (**Supplementary Tables S1 and S2**)

Genes (9): ACVR1 ACVR1C CCDC148 CYTIP GPD2 KCNJ3 NR4A2 PKP4 UPP2
Column: molce-38-5-466-supplementary.pdf-749-DAPL1
Caption: SNPs, 951 nsSNPs and 453 nsSNPs were population specific for HAN and YAN, respectively (**Supplementary Tables S1 and S2**)

Genes (10): ACVR2A EPC2 KIF5C LYPD6 LYPD6B MBD5 MMADHC ORC4 PTMA RND3
Column: molce-38-5-466-supplementary.pdf-751-Unnamed_0
Caption: SNPs, 951 nsSNPs and 453 nsSNPs were population specific for HAN and YAN, respectively (**Supplementary Tables S1 and S2**)

Genes (8): ABCA12 ATIC BARD1 FN1 IKZF2 MREG SPAG16 VWC2L
Column: molce-38-5-466-supplementary.pdf-765-Unnamed_0
Caption: SNPs, 951 nsSNPs and 453 nsSNPs were population specific for HAN and YAN, respectively (**Supplementary Tables S1 and S2**)

Genes (14): ATP1A1 CD2 CD58 GDAP2 HAO2 IGSF3 MAB21L3 MAN1A2 PTGFRN SPAG17 TBX15 TENT5C VTCN1 WARS2
Column: molce-38-5-466-supplementary.pdf-782-Unnamed_0
Caption: SNPs, 951 nsSNPs and 453 nsSNPs were population specific for HAN and YAN, respectively (**Supplementary Tables S1 and S2**)

Genes (6): CACNA2D1 HGF PCLO SEMA3A SEMA3C SEMA3E
Column: molce-38-5-466-supplementary.pdf-817-SEMA3A
Caption: SNPs, 951 nsSNPs and 453 nsSNPs were population specific for HAN and YAN, respectively (**Supplementary Tables S1 and S2**)

Genes (6): FOXP2 MDFIC PPP1R3A SAMTOR TFEC ZNF277
Column: molce-38-5-466-supplementary.pdf-821-TES
Caption: SNPs, 951 nsSNPs and 453 nsSNPs were population specific for HAN and YAN, respectively (**Supplementary Tables S1 and S2**)

Genes (7): E2F7 NAV3 OSBPL8 PAWR PPP1R12A SYT1 ZDHHC17
Column: molce-38-5-466-supplementary.pdf-841-Unnamed_0
Caption: SNPs, 951 nsSNPs and 453 nsSNPs were population specific for HAN and YAN, respectively (**Supplementary Tables S1 and S2**)

Genes (9): ACSS3 LIN7A METTL25 OTOGL PPFIA2 PPP1R12A PTPRQ TMA7 TMTC2
Column: molce-38-5-466-supplementary.pdf-842-PPP1R12A
Caption: SNPs, 951 nsSNPs and 453 nsSNPs were population specific for HAN and YAN, respectively (**Supplementary Tables S1 and S2**)

Genes (5): ALX1 LRRIQ1 MGAT4C RASSF9 SLC6A15
Column: molce-38-5-466-supplementary.pdf-843-Unnamed_0
Caption: SNPs, 951 nsSNPs and 453 nsSNPs were population specific for HAN and YAN, respectively (**Supplementary Tables S1 and S2**)

Genes (5): ANK2 ARSJ CAMK2D NDST4 UGT8
Column: molce-38-5-466-supplementary.pdf-875-Unnamed_0
Caption: SNPs, 951 nsSNPs and 453 nsSNPs were population specific for HAN and YAN, respectively (**Supplementary Tables S1 and S2**)

Genes (9): BANK1 CENPE CXXC4 EMCN MANBA NFKB1 PPP3CA SLC39A8 TACR3
Column: molce-38-5-466-supplementary.pdf-878-Unnamed_0
Caption: SNPs, 951 nsSNPs and 453 nsSNPs were population specific for HAN and YAN, respectively (**Supplementary Tables S1 and S2**)

Genes (6): DMXL1 DTWD2 FAM170A HSD17B4 SEMA6A TNFAIP8
Column: molce-38-5-466-supplementary.pdf-914-Unnamed_0
Caption: SNPs, 951 nsSNPs and 453 nsSNPs were population specific for HAN and YAN, respectively (**Supplementary Tables S1 and S2**)

Genes (5): COX7C EDIL3 HAPLN1 VCAN XRCC4
Column: molce-38-5-466-supplementary.pdf-929-Unnamed_0
Caption: SNPs, 951 nsSNPs and 453 nsSNPs were population specific for HAN and YAN, respectively (**Supplementary Tables S1 and S2**)

Genes (5): ARRDC3 KIAA0825 MCTP1 NR2F1 SLF1
Column: molce-38-5-466-supplementary.pdf-931-Unnamed_0
Caption: SNPs, 951 nsSNPs and 453 nsSNPs were population specific for HAN and YAN, respectively (**Supplementary Tables S1 and S2**)

Genes (8): EFNA5 FBXL17 FER MAN2A1 PJA2 SLC25A46 SLC71A2 TMEM232
Column: molce-38-5-466-supplementary.pdf-935-Unnamed_0
Caption: SNPs, 951 nsSNPs and 453 nsSNPs were population specific for HAN and YAN, respectively (**Supplementary Tables S1 and S2**)

Genes (7): AADAT ANXA10 GALNTL6 MFAP3L NEK1 PALLD SH3RF1
Column: molce-38-5-466-supplementary.pdf-936-ANXA10_HIATL1
Caption: SNPs, 951 nsSNPs and 453 nsSNPs were population specific for HAN and YAN, respectively (**Supplementary Tables S1 and S2**)

Genes (7): BNC2 CCDC171 CNTLN FREM1 SH3GL2 TTC39B ZDHHC21
Column: molce-38-5-466-supplementary.pdf-943-Unnamed_0
Caption: SNPs, 951 nsSNPs and 453 nsSNPs were population specific for HAN and YAN, respectively (**Supplementary Tables S1 and S2**)

Genes (8): ANXA1 FOXB2 GCNT1 OSTF1 PCSK5 PRUNE2 RORB TRPM6
Column: molce-38-5-466-supplementary.pdf-949-ANXA1_ENSBTAG00000047442
Caption: SNPs, 951 nsSNPs and 453 nsSNPs were population specific for HAN and YAN, respectively (**Supplementary Tables S1 and S2**)

Genes (8): B3GAT2 COL19A1 COL9A1 FAM135A LMBRD1 OGFRL1 RIMS1 SMAP1
Column: molce-38-5-466-supplementary.pdf-968-Unnamed_0
Caption: SNPs, 951 nsSNPs and 453 nsSNPs were population specific for HAN and YAN, respectively (**Supplementary Tables S1 and S2**)

Genes (7): BCKDHB ELOVL4 HMGN3 HTR1B LCA5 PHIP SH3BGRL2
Column: molce-38-5-466-supplementary.pdf-970-Unnamed_0
Caption: SNPs, 951 nsSNPs and 453 nsSNPs were population specific for HAN and YAN, respectively (**Supplementary Tables S1 and S2**)

Genes (5): ATG5 HACE1 LIN28B PRDM1 PREP
Column: molce-38-5-466-supplementary.pdf-977-ATG5
Caption: SNPs, 951 nsSNPs and 453 nsSNPs were population specific for HAN and YAN, respectively (**Supplementary Tables S1 and S2**)

Genes (8): FHL5 FUT9 GPR63 KLHL32 MANEA MMS22L NDUFAF4 UFL1
Column: molce-38-5-466-supplementary.pdf-979-Unnamed_0
Caption: SNPs, 951 nsSNPs and 453 nsSNPs were population specific for HAN and YAN, respectively (**Supplementary Tables S1 and S2**)

Genes (11): AKAP7 ARG1 ARHGAP18 CCN2 ENPP3 EPB41L2 L3MBTL3 LAMA2 MOXD1 SAMD3 TMEM200A
Column: molce-38-5-466-supplementary.pdf-983-Unnamed_0
Caption: SNPs, 951 nsSNPs and 453 nsSNPs were population specific for HAN and YAN, respectively (**Supplementary Tables S1 and S2**)

Genes (9): ADGRG6 AIG1 HIVEP2 NMBR PHACTR2 SF3B5 STX11 UTRN VTA1
Column: molce-38-5-466-supplementary.pdf-986-Unnamed_0
Caption: SNPs, 951 nsSNPs and 453 nsSNPs were population specific for HAN and YAN, respectively (**Supplementary Tables S1 and S2**)

Genes (6): EML5 FLRT2 GALC GPR65 KCNK10 TTC8
Column: molce-38-5-466-supplementary.pdf-1020-Unnamed_0
Caption: SNPs, 951 nsSNPs and 453 nsSNPs were population specific for HAN and YAN, respectively (**Supplementary Tables S1 and S2**)

Genes (7): DDX1 E2F6 LPIN1 LRATD1 MYCN NBAS TRIB2
Column: molce-38-5-466-supplementary.pdf-1043-Unnamed_0
Caption: SNPs, 951 nsSNPs and 453 nsSNPs were population specific for HAN and YAN, respectively (**Supplementary Tables S1 and S2**)

Genes (5): KLF12 KLF5 MZT1 PIBF1 TBC1D4
Column: molce-38-5-466-supplementary.pdf-1062-Unnamed_0
Caption: SNPs, 951 nsSNPs and 453 nsSNPs were population specific for HAN and YAN, respectively (**Supplementary Tables S1 and S2**)

Genes (9): ARHGEF7 COL4A1 COL4A2 IRS2 MYO16 NALF1 SOX1 TNFSF13B TUBGCP3
Column: molce-38-5-466-supplementary.pdf-1072-Unnamed_0
Caption: SNPs, 951 nsSNPs and 453 nsSNPs were population specific for HAN and YAN, respectively (**Supplementary Tables S1 and S2**)

Genes (8): ANKEF1 BTBD3 JAG1 MKKS SLX4IP SNAP25 SPTLC3 SRY
Column: molce-38-5-466-supplementary.pdf-1074-ANKEF1
Caption: SNPs, 951 nsSNPs and 453 nsSNPs were population specific for HAN and YAN, respectively (**Supplementary Tables S1 and S2**)

Genes (6): CCDC7 ITGB1 NEBL NRP1 PARD3 PLXDC2
Column: molce-38-5-466-supplementary.pdf-1078-Unnamed_0
Caption: SNPs, 951 nsSNPs and 453 nsSNPs were population specific for HAN and YAN, respectively (**Supplementary Tables S1 and S2**)

Genes (13): BANF2 JCAD LYZL1 MAP3K8 MKX MPP7 MTPAP ODAD2 PCSK2 RAB18 SVIL WAC ZNF438
Column: molce-38-5-466-supplementary.pdf-1082-ZNF438
Caption: SNPs, 951 nsSNPs and 453 nsSNPs were population specific for HAN and YAN, respectively (**Supplementary Tables S1 and S2**)

Genes (8): ASPH CA8 CHD7 CLVS1 NSMAF RAB2A TOX YTHDF3
Column: molce-38-5-466-supplementary.pdf-1103-RPL39_UBXN2B
Caption: SNPs, 951 nsSNPs and 453 nsSNPs were population specific for HAN and YAN, respectively (**Supplementary Tables S1 and S2**)

Genes (9): EYA1 KCNB2 MSC NCOA2 PRDM14 PREX2 SLCO5A1 SULF1 TRPA1
Column: molce-38-5-466-supplementary.pdf-1105-PREX2
Caption: SNPs, 951 nsSNPs and 453 nsSNPs were population specific for HAN and YAN, respectively (**Supplementary Tables S1 and S2**)

Genes (10): CRISPLD1 GDAP1 HNF4G JPH1 KCNB2 LY96 PI15 STAU2 UBE2W ZFHX4
Column: molce-38-5-466-supplementary.pdf-1106-KCNB2
Caption: SNPs, 951 nsSNPs and 453 nsSNPs were population specific for HAN and YAN, respectively (**Supplementary Tables S1 and S2**)

Genes (10): HEY1 IL7 MRPL33 MRPS28 PEX2 PKIA STMN2 TPD52 ZBTB10 ZNF704
Column: molce-38-5-466-supplementary.pdf-1107-ZFHX4
Caption: SNPs, 951 nsSNPs and 453 nsSNPs were population specific for HAN and YAN, respectively (**Supplementary Tables S1 and S2**)

Genes (10): AARD COLEC10 EIF3H EXT1 FABP5 MAL2 MED30 PAG1 SAMD12 TNFRSF11B
Column: molce-38-5-466-supplementary.pdf-1108-Unnamed_0
Caption: SNPs, 951 nsSNPs and 453 nsSNPs were population specific for HAN and YAN, respectively (**Supplementary Tables S1 and S2**)

Genes (8): CSMD3 EBAG9 KCNV1 NUDCD1 PKHD1L1 SYBU TMEM74 TRHR
Column: molce-38-5-466-supplementary.pdf-1110-CSMD3
Caption: SNPs, 951 nsSNPs and 453 nsSNPs were population specific for HAN and YAN, respectively (**Supplementary Tables S1 and S2**)

Genes (8): ABRA ANGPT1 EIF3E EMC2 IFT27 OXR1 RSPO2 ZFPM2
Column: molce-38-5-466-supplementary.pdf-1111-Unnamed_0
Caption: SNPs, 951 nsSNPs and 453 nsSNPs were population specific for HAN and YAN, respectively (**Supplementary Tables S1 and S2**)

Genes (7): BRINP3 RGS1 RGS13 RGS18 RGS2 RGS21 UCHL5
Column: molce-38-5-466-supplementary.pdf-1147-ENSBTAG00000012765
Caption: SNPs, 951 nsSNPs and 453 nsSNPs were population specific for HAN and YAN, respectively (**Supplementary Tables S1 and S2**)

Genes (6): ESRRG GPATCH2 LYPLAL1 SLC30A10 TGFB2 USH2A
Column: molce-38-5-466-supplementary.pdf-1149-USH2A
Caption: SNPs, 951 nsSNPs and 453 nsSNPs were population specific for HAN and YAN, respectively (**Supplementary Tables S1 and S2**)

Genes (10): ASTN1 BRINP2 COP1 PAPPA2 RALGPS2 RASAL2 SEC16B TEX35 TNN TNR
Column: molce-38-5-466-supplementary.pdf-1159-CACYBP_MGC157043_MRPS14
Caption: SNPs, 951 nsSNPs and 453 nsSNPs were population specific for HAN and YAN, respectively (**Supplementary Tables S1 and S2**)

Genes (7): CHD9 FTO IRX3 IRX5 NKX6-2 SALL1 TOX3
Column: molce-38-5-466-supplementary.pdf-1190-Unnamed_0
Caption: SNPs, 951 nsSNPs and 453 nsSNPs were population specific for HAN and YAN, respectively (**Supplementary Tables S1 and S2**)

Genes (5): DEPDC1B IPO11 KIF2A NDUFAF2 ZSWIM6
Column: molce-38-5-466-supplementary.pdf-1230-Unnamed_0
Caption: SNPs, 951 nsSNPs and 453 nsSNPs were population specific for HAN and YAN, respectively (**Supplementary Tables S1 and S2**)

Genes (6): ADCY2 MED10 NSUN2 SEMA5A TAS2R1 TENT4A
Column: molce-38-5-466-supplementary.pdf-1242-Unnamed_0
Caption: SNPs, 951 nsSNPs and 453 nsSNPs were population specific for HAN and YAN, respectively (**Supplementary Tables S1 and S2**)

Genes (7): ARL8B BHLHE40 EDEM1 GRM7 ITPR1 LRRN1 SUMF1
Column: molce-38-5-466-supplementary.pdf-1269-GRM7
Caption: SNPs, 951 nsSNPs and 453 nsSNPs were population specific for HAN and YAN, respectively (**Supplementary Tables S1 and S2**)

Genes (7): CNTN3 EIF4E3 FOXP1 PDZRN3 PPP4R2 RYBP SHQ1
Column: molce-38-5-466-supplementary.pdf-1271-Unnamed_0
Caption: SNPs, 951 nsSNPs and 453 nsSNPs were population specific for HAN and YAN, respectively (**Supplementary Tables S1 and S2**)

Genes (6): FRMD4B KBTBD8 MITF SUCLG2 TAFA1 TAFA4
Column: molce-38-5-466-supplementary.pdf-1272-Unnamed_0
Caption: SNPs, 951 nsSNPs and 453 nsSNPs were population specific for HAN and YAN, respectively (**Supplementary Tables S1 and S2**)

Genes (11): BMP5 COL21A1 DST GCLC HCRTR2 HMGCLL1 KLHL31 LRRC1 MLIP SACK1B TINAG
Column: molce-38-5-466-supplementary.pdf-1281-Unnamed_0
Caption: SNPs, 951 nsSNPs and 453 nsSNPs were population specific for HAN and YAN, respectively (**Supplementary Tables S1 and S2**)

Genes (6): CCDC102B CDH19 CDH7 DOK6 DSEL RTTN
Column: molce-38-5-466-supplementary.pdf-1298-RTTN
Caption: SNPs, 951 nsSNPs and 453 nsSNPs were population specific for HAN and YAN, respectively (**Supplementary Tables S1 and S2**)

Genes (9): ADAM12 C10orf90 CLRN3 DOCK1 EBF3 FOXI2 GLRX3 MKI67 PTPRE
Column: molce-38-5-466-supplementary.pdf-1337-ADAM12
Caption: SNPs, 951 nsSNPs and 453 nsSNPs were population specific for HAN and YAN, respectively (**Supplementary Tables S1 and S2**)

Genes (11): ANK3 ARID5B CCDC6 CDK1 FAM13C PHYHIPL RHOBTB1 RTKN2 SLC16A9 TMEM26 ZNF365
Column: molce-38-5-466-supplementary.pdf-1354-Unnamed_0
Caption: SNPs, 951 nsSNPs and 453 nsSNPs were population specific for HAN and YAN, respectively (**Supplementary Tables S1 and S2**)

Paper: PMC4443289 (part 2 of 2)
